Paper: PMC11009116
Gene lists read by software from the paper's tables and supplementary files (Rummagene). Names were converted to human gene symbols, whatever the organism studied; row order is not kept.

Column: 41592_2024_2216_MOESM3_ESM.xlsx-Table_1-Unnamed_4
Genes (55): APP, BAX, BCAT2, CALR, CAPRIN1, CAT, CD164, CNBP, COPZ1, DHPS, DNASE2, EBP, ERP29, FADS1, FADS2, FADS3, FEN1, FMR1, FTL, FUT1, GATA1, H1-10, HBE1, HBG1, HBG2, HBS1L, HDAC6, HNRNPA1, ITGA5, JUNB, KLF1, LMO2, LYL1, MECP2, MEF2C, MYB, MYC, NFE2, NMU, NUCB1, OTUD5, PIM2, PLP2, PPIF, PPP1R15A, PQBP1, PRDX2, RAB7A, RAD23A, RNASEH2A, RPN1, SEC61A1, SIN3A, TRIR, WDR83OS
